Gene lists read by software from the paper's tables and supplementary files (Rummagene). Names were converted to human gene symbols, whatever the organism studied; row order is not kept.

Genes (5): CXCL2 CXCL6 IL6 MMP12 RPL32
Column: v1.xml-Table_2-Gene

Genes (20): IL18 IL1R1 IL1R2 IL1RAP IL1RAPL1 IL33 IRAK1 IRAK2 IRAK4 NLRP3 TLR10 TLR2 TLR3 TLR4 TLR5 TLR6 TLR7 TLR8 TLR9 TRAF6
Column: v1.xml-Table_3-Gene

Paper: PMC11330275
